Paper: PMC10053209
Gene lists read by software from the paper's tables and supplementary files (Rummagene). Names were converted to human gene symbols, whatever the organism studied; row order is not kept.

Column: 12887_2023_Article_3952.nxml--Gene
Caption: We identified **2**  Variants identified in this studyABCG5ABCG8CETPLDLRLIPCLPL
Genes (6): CETP ABCG5 LIPC ABCG8 LDLR LPL
